Paper: PMC4006731
Gene lists read by software from the paper's tables and supplementary files (Rummagene). Names were converted to human gene symbols, whatever the organism studied; row order is not kept.

Column: pgen.1004314.s011.docx-0-gene
Caption: set was used. Association results for SNPs within 500 Kb of rs1051730 are in **Table S7**  Single variant association results for SNPs within 500 kb of rs1051730 (highlighted in bold) in the 15q25.1 region which has previously shown strong association with smoking behaviour.(DOCX)  Click here for additional data file
Genes (7): HYKK IDH3A CHRNA5 RASGRF1 CHRNA3 CHRNB4 IREB2

Column: pgen.1004314.s010.docx-0-gene
Caption: an association P<10−3 regardless of whether the primary or the secondary controls were used (**Table S6**)  Single-variant association results using the secondary controls for the 20 exonic SNPs showing the strongest association in the resistant smoker cases vs. Edinburgh MR-psychosis control set. NA: SNP not measured in secondary controls.(DOCX)  Click here for additional data file
Genes (19): TCHP ACD LOXL3 CHIT1 GABRA6 UQCRC2 OR10Z1 TACC2 DUS1L MAP3K20 MTNAP1 ADCK2 COL27A1 PGAP3 PMPCB FAM81B ITSN2 CCDC38 SH3BP5

Column: pgen.1004314.s012.docx-0-Unnamed_0
Caption: 3 (results of SKAT and AMELIA analyses using the secondary controls are shown in **Table S8**)  SKAT and AMELIA analysis results using secondary controls, ranked by SKAT P value. #Only genes with >4 SNPs with MAF<5% were tested by AMELIA. The P values for the SKAT and AMELIA analyses when Edinburgh MR-psychosis controls were used are shown in the last 2 columns. Genomic control inflation factor was 1 for SKAT and 0.99 for AMELIA.(DOCX)  Click here for additional data file
Genes (19): MACF1 TMEM252 DRAM2 DTNA DIS3L ILK SELENOW LRP2BP SGSM2 HCLS1 VPS37C TMEM71 OPN5 PTCH2 DLL1 CHRNE SNAPC3 RPTN SAMD12

Column: pgen.1004314.s006.docx-0-Gene
Caption: 1533 genes. 16 of these 1533 genes each contained three novel putatively functional variants (**Table S2**)  Genes containing 3 novel variants predicted to be putatively functional (no gene contained more than 3 novel putatively functional variants).(DOCX)  Click here for additional data file
Genes (16): FRMPD1 CDCA7L NETO2 RP1 HIVEP1 NAV1 CLTCL1 WFIKKN2 COG8 PTBP3 LYST ABCA13 GBF1 ZBTB39 NDST2 ZNF789

Column: pgen.1004314.s007.docx-0-Gene
Caption: to be putatively functional were identified in >1 case sample. These are listed in **Table S3**  Novel variants predicted to be putatively functional and identified in 2 or more samples. The final column gives the total number of novel variants predicted to be putatively functional identified in this study in each gene. REF = b37 reference allele, ALT = non-reference allele. HET = number of heterozygote individuals. ALT HOM = number of individuals homozygous for the ALT allele. ALT COUNT = total ALT allele count.(DOCX)  Click here for additional data file
Genes (8): MED11 SPATA20 SHANK2 ARGFX MUC3A TSHZ1 ATAD3C GBF1
